Paper: PMC4432801
Gene lists read by software from the paper's tables and supplementary files (Rummagene). Names were converted to human gene symbols, whatever the organism studied; row order is not kept.

Column: table_1.xls-up-Gene_Symbol
Caption: Click here for additional data file
Genes (252): ACSL4, AGBL3, AMOTL1, ARL14, ARMCX4, ATPSCKMT, ATXN1, BBOF1, BBS1, BECN1, BICD2, BMAL2, BMP5, BRD3OS, BTBD8, BTG3, C12orf76, C2CD2, CAND1, CARD10, CASP7, CBFA2T2, CDC14B, CDK14, CDS2, CEP112, CEP128, CEP135, CEP20, CFAP184, CFAP300, CFAP36, CFAP43, CFAP70, CNTLN, COL5A1, CREBL2, CREBZF, CT45A5, CXCL6, CYP1B1, DACH1, DCP2, DDHD1, DENR, DGKE, DLG1, DNAI3, DNAI7, DNAJC3, DPYD, DRC9, DSC3, DYNLRB2, EFHC1, EGF, EIF4A2, ELP1, EMC6, EMILIN2, ENC1, ENTPD4, EPHA5, EPHB1, EPM2AIP1, ERBB4, ERLIN2, EWSR1, EXO5, FARSB, FAT4, FBXO9, FGF18, FKRP, FLRT2, FNBP1, FOXP2, FSIP1, FUT4, FYRD1, G3BP2, GAD1, GANAB, GAP43, GGA1, GLE1, GOLGA2, GPATCH2, GPM6A, GREM1, GSTA4, GXYLT1, HABP4, HNRNPD, HOGA1, HS2ST1, HSDL2, ICMT, INTS4, INTU, ITGB8, JMJD1C, JMY, KDM2A, KIAA1217, KIF9, KLHDC10, KPNA5, KRR1, LCOR, LIAT1, MAGI2, MAP2, MAPK6, MBD4, MBD5, MCRIP2, ME1, MED11, MEOX1, MESD, METTL3, MORF4L2, MSRB3, MTM1, N4BP2L2, NAPEPLD, NES, NFIB, NIBAN1, NLK, NME5, NMNAT1, NOLC1, NSMCE4A, NUDCD3, NUP58, ODAD4, OGA, OGFR, OGT, OTUD3, PAPSS2, PCBD2, PCDH10, PCDH7, PCDH9, PCNX3, PDCD5, PDE4DIP, PDK4, PGM2L1, PHACTR2, PHF10, PHLDA1, PIPOX, PKIB, PLEKHB2, POLR2D, PPM1A, PRKAA2, PRPF38B, PRSS23, PSPC1, PSPH, QKI, RAB39B, RBM15, RIT1, ROBO2, RPGRIP1L, RSPH1, RSRP1, SCN2A, SESN3, SETD7, SLC30A1, SLC33A1, SMARCC2, SMARCE1, SOBP, SPATA17, SRGAP2C, ST6GALNAC5, STAU2, STX12, SULF1, SYNM, TAF15, TANC1, TBC1D9, TCF3, TDO2, TFPI, TGFB2, TGFBI, TMEM163, TMX3, TOMM22, TP53I3, TPK1, TPM4, TRAF3, TRAK1, TRMT13, TTC9C, TUFT1, TUT4, TVP23B, UBE3A, WBP4, WDR19, WDR35, ZDHHC21, ZFP90, ZFYVE21, ZKSCAN1, ZNF100, ZNF107, ZNF117, ZNF134, ZNF138, ZNF26, ZNF267, ZNF320, ZNF33A, ZNF354A, ZNF468, ZNF493, ZNF506, ZNF589, ZNF594, ZNF605, ZNF616, ZNF629, ZNF652, ZNF664, ZNF678, ZNF680, ZNF681, ZNF708, ZNF721, ZNF738, ZNF765, ZNF782, ZNF791, ZNF793, ZNF83, ZNF84, ZNF875, ZSCAN29, ZW10

Column: table_1.xls-up-Ensembl
Caption: Click here for additional data file
Genes (186): ACSL4, AMOTL1, ARL14, ATPSCKMT, ATXN1, BBOF1, BBS1, BECN1, BICD2, BMP5, BTG3, C12orf76, C2CD2, CARD10, CASP7, CBFA2T2, CDK14, CDS2, CEP112, CEP128, CEP20, CFAP184, CFAP300, CFAP36, CFAP43, CFAP70, CNTLN, COL5A1, CPT1B, CREBL2, CREBZF, CYP1B1, DCP2, DDHD1, DENR, DNAI3, DNAI7, DPYD, DRC9, DSC3, DYNLRB2, EGF, ELP1, EMC6, EMILIN2, ENC1, EPHB1, ERBB4, ERLIN2, EXO5, FAT4, FKRP, FLRT2, FMC1, FNBP1, FOXP2, FSIP1, FUT4, G3BP2, GAD1, GANAB, GAP43, GLE1, GOLGA2, GPATCH2, GPM6A, GREM1, GSTA4, GXYLT1, HABP4, HS2ST1, HSDL2, ICMT, INTU, ITGB8, JMY, KIAA1217, KIF9, KPNA5, LCOR, LIAT1, MAGI2, MAP2, MAPK6, MBD5, MCRIP2, ME1, MED11, MEOX1, MESD, MSRB3, MTM1, NAPEPLD, NES, NFIB, NIBAN1, NLK, NME5, NMNAT1, NOLC1, NUDCD3, NUP58, ODAD4, OGA, OGFR, OGT, OTUD3, PAPSS2, PCDH10, PCDH9, PCNX3, PDK4, PGM2L1, PHACTR2, PHF10, PHLDA1, PI4K2A, PIPOX, PLEKHB2, POLR2D, PPM1A, PRKAA2, PRPF38B, PRSS23, RAB39B, RIT1, ROBO2, RPGRIP1L, RSPH1, SCN2A, SESN3, SETD7, SLC33A1, SOBP, SRGAP2C, ST6GALNAC5, STAU2, STX12, SULF1, SYNM, TANC1, TCF3, TDO2, TFPI, TGFBI, TOMM22, TP53I3, TPK1, TPM4, TRAK1, TTC9C, TUFT1, TVP23B, UBE3A, WBP4, WDR19, WDR35, ZFP90, ZFYVE21, ZKSCAN1, ZNF100, ZNF107, ZNF26, ZNF267, ZNF320, ZNF33A, ZNF354A, ZNF468, ZNF493, ZNF589, ZNF594, ZNF605, ZNF629, ZNF652, ZNF664, ZNF678, ZNF680, ZNF681, ZNF721, ZNF765, ZNF791, ZNF793, ZNF83, ZNF875, ZSCAN29, ZW10

Column: table_1.xls-down-Gene_Symbol
Caption: Click here for additional data file
Genes (294): ABCD3, ABHD3, ADCY1, ALS2, ALX1, AMMECR1, ANAPC5, AP1M1, APOBEC3B, APOLD1, AQP11, AQP3, ARAF, ARHGEF12, ARHGEF18, ARL2, ARRB1, ATG5, ATP8B2, B4GALT5, B4GALT7, BCAT2, BCL11A, BDP1, BMP7, BOD1L1, BPNT1, C11orf24, C12orf60, C1orf198, CA2, CAPN15, CARM1, CARMIL1, CBX6, CCDC122, CCDC126, CCDC50, CCNG2, CDCA5, CDK4, CELSR2, CEP104, CEP68, CFL1, CHAC2, CHCHD5, CHST12, CITED1, CMTM3, CMTM4, CNIH4, COA1, COL5A2, CPNE3, CTDSP1, CTDSP2, CXCL12, DAAM1, DAZAP2, DCP1A, DDIAS, DEPP1, DHCR7, DHRS2, DHX9, DRC8, DSC2, DSEL, DUSP9, E2F3, E2F5, E2F7, EBAG9, ECE2, EFHD1, EFNA1, EGLN3, EIF4EBP1, ELAVL1, ELF1, ELL2, ELOVL7, EOGT, ERBB3, ERICH1, ESCO1, ETV7, EXOSC2, EXT1, FAM111B, FAM222B, FAM89A, FBLIM1, FBXO32, FCHO2, FOXF2, FOXN2, FRMD5, FSTL1, FTH1, FZD5, G3BP1, GCH1, GCHFR, GCLM, GJB2, GLRX, GNB1, GPD1L, GPRC5A, H1-2, H2AC6, H2BC12, H2BC12L, H2BC9, HACD1, HACD2, HDIP1, HECA, HIP1, HMGA1, HMGB1, HMOX1, HOXD13, HPGD, HSPH1, IDH2, IFIH1, IFIT2, IFIT3, IGF2BP2, IL18R1, IL1RAP, IL27RA, IL6ST, ITGB5, JMJD8, KCTD10, KCTD12, KCTD2, KIAA1549, KLHL28, KMT5A, LETM1, LGR5, LONRF1, LPL, LRP3, LUZP1, LZTS1, MAB21L1, MAP3K20, MAP3K3, MAP4K5, MARCKSL1, MATN3, MDFIC, MDK, MED22, MED28, MED8, MGAT4A, MICB, MINK1, MRPL19, MSI2, MTA2, MTMR1, MYH10, MYO10, MYO1C, MYRF, MZT2A, MZT2B, NCBP2, NDRG1, NEO1, NFAT5, NFE2L2, NINJ1, NMB, NUDT11, OPN3, OSBPL8, OTUD6B, PALM2AKAP2, PCK1, PCMTD2, PCYOX1L, PDE5A, PDLIM5, PEX10, PHLDB2, PIN1, PLAAT3, PPM1A, PPP2R1B, PPP6C, PRP4K, PRRC2B, PSMB9, PTAR1, PWWP3B, QSER1, RAB27A, RAB31, RAB3D, RABGAP1L, RDH11, RECK, RIGI, RNF121, RNGTT, ROBO1, RPL15, RSL1D1, RUNX2, SDCBP, SEC23A, SEH1L, SENP1, SEPHS1, SERBP1, SGO1, SINHCAF, SIRT1, SLC16A4, SLC19A2, SLC1A3, SLC25A19, SLC2A13, SLC2A3, SLC36A1, SLC48A1, SLC66A3, SMIM3, SNX17, SNX6, SOX4, SPEN, SSU72, STAT1, STAU2, STMN3, STXBP6, SULT1C2, SUN1, SURF4, SV2A, SYNGR1, TAPBP, TAS2R14, TBC1D2B, TBC1D5, TCF4, TEAD3, TGFBR3, THAP2, TIA1, TIMP2, TLCD3A, TLR3, TMEM106B, TMEM109, TMEM245, TMTC3, TMTC4, TMUB2, TNFRSF21, TNIP1, TNPO1, TOLLIP, TP53INP2, TPRN, TRDMT1, TRIM14, UBE2B, UBE2I, UBE2L6, UGCG, USP2, USP7, VMA21, VMA22, VWA5A, WAC, WASL, XPR1, YWHAH, ZDHHC23, ZNF706, ZNF711, ZNF74

Column: table_1.xls-down-Ensembl
Caption: Click here for additional data file
Genes (256): ABCD3, ABHD3, ADCY1, AK4, ALX1, AMMECR1, ANAPC5, AP1M1, APOBEC3B, APOLD1, AQP11, AQP3, ARHGEF12, ARHGEF18, ARL2, ARRB1, ATG5, ATP8B2, B4GALT5, B4GALT7, BCL11A, BDP1, BOD1L1, BPNT1, C11orf24, C11orf96, C12orf60, C1orf198, CA2, CAPN15, CARM1, CBX6, CCDC122, CCDC126, CCNG2, CDCA5, CDK4, CELSR2, CEP104, CEP68, CFL1, CHAC2, CHCHD5, CHST12, CITED1, CMTM3, CMTM4, COL5A2, CPNE3, CSNK2A1, CTDSP1, CTDSP2, CXCL12, DAAM1, DAZAP2, DDIAS, DEPP1, DHCR7, DHRS2, DHX9, DRC8, DSC2, DSEL, DUSP9, E2F3, E2F5, E2F7, EBAG9, ECE2, EFHD1, EFNA1, EGLN3, EIF4EBP1, ELAVL1, ELF1, ELL2, ELOVL7, ERBB3, ERICH1, ESCO1, ETV7, EXOSC2, EXT1, FAM111B, FAM89A, FBLIM1, FCHO2, FOXF2, FOXN2, FRMD5, FSTL1, FTH1, FZD5, G3BP1, GCH1, GCHFR, GCLM, GLRX, GNB1, GPCPD1, GPD1L, GPRC5A, H1-2, H2AC6, H2BC12, HACD1, HECA, HIP1, HMGB1, HMOX1, HOXD13, HPGD, HSPH1, IDH2, IFIH1, IFIT2, IGF2BP2, IL18R1, IL27RA, IL6ST, ITGB5, JMJD8, JPT2, KCTD10, KCTD12, KCTD2, KIAA1549, KLHL28, LONRF1, LPL, LRP3, LUZP1, LZTS1, MAB21L1, MAP3K20, MAP3K3, MAP4K5, MARCKSL1, MDFIC, MDK, MED22, MED28, MED8, MGAT4A, MINK1, MSI2, MTA2, MTMR1, MYH10, MYO10, MYO1C, MYRF, MZT2A, MZT2B, NCBP2, NDRG1, NEO1, NFAT5, NINJ1, NMB, NUDT11, OPN3, OSBPL8, OTUD6B, PALM2AKAP2, PCK1, PCMTD2, PCYOX1L, PDE5A, PDLIM5, PEX10, PHLDB2, PIN1, PRP4K, PWWP3B, QSER1, RAB27A, RAB31, RABGAP1L, RDH11, RECK, RIGI, RNF121, RNGTT, ROBO1, RSL1D1, RUNX2, SDCBP, SEC23A, SEH1L, SENP1, SEPHS1, SERBP1, SIRT1, SLC16A4, SLC19A2, SLC1A3, SLC25A19, SLC2A13, SLC2A3, SLC36A1, SLC48A1, SLC66A3, SNX17, SNX6, SOX4, SPEN, SSU72, STAT1, STAU2, STXBP6, SULT1C2, SUN1, SURF4, SV2A, SYNGR1, TBC1D2B, TBC1D5, TCF4, TEAD3, TGFBR3, THAP2, TIA1, TIMP2, TLCD3A, TLR3, TMEM106B, TMEM109, TMEM245, TMTC3, TMTC4, TMUB2, TNFRSF21, TNIP1, TNPO1, TOLLIP, TP53INP2, TPRN, TRDMT1, TRIM14, UBE2B, UBE2L6, UGCG, UMAD1, USP2, USP7, VMA21, VMA22, VWA5A, WAC, WASL, XPR1, YWHAH, ZDHHC23, ZNF706, ZNF711
